Paper: PMC13394586
Source: Rummagene, which extracts columns of genes from supplementary tables. Genes are given as human symbols even where the study used another organism, and not in the table's order.

Column: CAS-9999-0-s010.docx-1-Antibody; CAS-117-2803-s011.docx-1-Antibody
Genes (7): BAX BCL2 BRCA1 NTAQ1 PMAIP1 PRDM2 RAD51
